Gene lists read by software from the paper's tables and supplementary files (Rummagene). Names were converted to human gene symbols, whatever the organism studied; row order is not kept.

Genes (24): CASZ1, TMCC1, HMBOX1, IGF2BP2, TCF12, PAIP1, VAPB, HECTD2, CD4, FOS, ATXN1, MYLIP, ZNF385A, WDR47, AMMECR1, MIDN, NLK, POGZ, IRF2, FNDC3A, KIF16B, GPBP1, MIER3, ATAD2B
Column: Table1.xlsx-Result_of_Venn-hsa-miR-221

Genes (801): CROT, SSX2IP, KCNA4, ZBTB20, FOXP2, KLF3, SYT11, PTPRJ, EYA3, SNX8, APLP2, MOGS, ADAM19, PRR14L, SH2B3, PKP4, BEGAIN, NRBP1, ARHGAP35, FSD1L, SLC37A4, EIF4E3, EN2, MRPS35, WDR47, STRN, KLF13, LRP12, PAPOLG, WDFY3, DCP2, ZFP91, GALNT3, ZBTB9, C2CD2, GIT2, ARF6, KIF13A, KLHL23, ZIC1, IVNS1ABP, PPARGC1B, WDFY2, SMARCA4, GSK3B, RICTOR, PTAR1, CRY2, MPP2, ATF2, ABHD2, HS6ST2, BAZ2B, HDAC7, BBX, PCDHAC1, MYCBP, DNAJA2, BTBD7, QKI, TSPAN3, RPL28, ATXN1L, SMG1, ULK2, RFX3, LDLRAD4, GPCPD1, CHL1, CLDN12, EPN2, FAM114A2, GPR63, FAM117B, USP46, INO80, CASZ1, ZNF292, SNX9, SIK2, FLT1, CPEB2, DCBLD2, SOX4, BICC1, TMEM178B, ORMDL3, FAM76B, USP8, CDH11, MSI2, NRXN3, PCMTD1, ELF4, AFF1, MAPK6, OXR1, ABR, PTGES3, RCOR1, LZIC, USP37, ITPRIPL2, TGIF1, ELOVL5, GPRC5B, MOB1B, TLN2, PRRG1, WSB2, EML4, PDE4D, TARDBP, NHS, CNOT6L, NACC1, RUNX1T1, ULK1, APCDD1, CCDC88A, ZFAND3, TMBIM6, GDF11, EIF5A2, SREK1IP1, ITSN1, MYLIP, EBF1, TNKS2, TUB, CC2D1A, PIK3CA, MEF2A, ZBTB4, NPC1, GRAMD1B, FNIP2, SCN2A, SPHK2, ARNT2, RAB21, STOX2, STC1, STEAP2, RUNX1, ERC1, MBNL2, ISL1, HCN4, FASTK, TBC1D17, AAK1, RORA, TSHZ1, C8orf58, DOCK5, SMAD3, ACSS3, HEXIM1, PHF6, UHMK1, GRSF1, MARCKSL1, ESRP1, LRRC8B, DOCK10, ATXN7L1, HOXA9, C2orf69, CLIP4, CCSER2, HMGB2, DMD, ATG14, EPAS1, CCNG1, ROBO2, JARID2, VANGL1, PLEKHM3, ARSB, SYTL4, TNPO1, EPC1, AFTPH, EDA2R, SYT4, SATB2, SMARCA5, CUL3, MED12L, CCDC6, MSRB3, MIER3, DEPTOR, BCL3, DDX3X, PKD2, ARMC8, ESCO1, SEMA6D, FKBP15, U2SURP, C3orf70, PDE3B, PXDN, KIAA1958, MGAT4A, PBRM1, TAB3, ITGB8, AMMECR1L, LUC7L3, SETD2, RPRD2, FAS, CCNT2, KBTBD2, WNK1, PIEZO1, EHBP1, CPT1A, MGAT5, IGSF8, HIP1, SYBU, LIPH, NRIP3, ACO1, PSME4, PRDM16, PRUNE2, PGM2L1, RIN2, METTL9, DCUN1D5, PKIA, CCNG2, ARFGEF1, CTCF, SIPA1L1, PDLIM5, ERBB4, PRP4K, ZNF831, VPS35, UBE2J1, ABHD13, NUFIP2, PTPRU, ZFPM2, ZBTB8A, PTPRD, RSBN1, ROCK2, SNX30, IGF2BP2, DPYSL5, MTHFD2, ZFAND5, GAS1, DAG1, HYCC2, POSTN, TRAK2, DERL2, PITPNM2, KLC2, IRF2, AKIRIN2, N4BP1, NDC1, HOXD10, ELL2, MYO5B, SH3KBP1, TRAF3, RASSF8, GPSM1, ZC4H2, SNRK, VRK3, VAPB, HAUS8, SEC11A, CACNA2D1, MBOAT2, RAP1B, RBMS1, TBC1D9, STX12, GNPDA1, POGZ, PIP4K2C, EGLN3, KCNJ2, SCN1B, ZMAT3, SLC30A7, MAP4K4, FUT4, DSC3, PCDH10, MINK1, MYBL1, STK38, CHD9, CHD7, CXCL12, ACSL4, RBM25, CDK17, CTNNBIP1, TANC2, HIPK1, USP49, SNAI2, CLTC, GTF2A1, MED13L, GPR37, PRDM10, IGF1, MAP4K3, CHUK, SLC4A4, WBP4, DENND6A, ABHD5, TMEM64, CBFB, PAK6, SEMA7A, FIGN, PPP1R12A, FBXO48, TNS3, ANKRD44, ZC3H12C, PRC1, CEP350, ANKRD13C, LNPEP, NDST1, NTN4, MAPK8, PMEPA1, NCOA6, MPPED2, EDC3, TET3, CD4, ZNF655, HECTD2, WFS1, SECISBP2L, TCF12, REEP3, MAP3K9, CYB561D1, PPP2R5E, GPBP1, ATRX, GABRA1, KLHL28, PDE3A, KCTD15, SGTB, CBLB, NDRG2, BCL2L11, SMURF1, TOR1B, VCAN, SPIN1, ATG2B, MBNL3, AUTS2, SREBF1, IPPK, MDFIC, ETV1, NFATC2, SPSB4, CDYL2, TFCP2L1, REPS2, ZBTB18, NUS1, POM121C, RUNX3, DLC1, RPS6KA2, FHIP1A, MEIS2, SYT1, PURB, LBR, KIAA1549L, NFE2L2, TGFBR3, ARID5B, ASB7, ZNF827, PRDM1, ARHGEF26, FKBP5, LPP, PKNOX1, CNOT7, TNRC6C, FGD4, MAP7, IMPDH1, TSC22D2, RGMA, PALLD, PDPK1, TBC1D15, TMF1, BCAM, HEG1, HOMER1, HECW2, HOOK2, TRPS1, ABCA1, EPHB3, PMP22, NPTX1, NRK, MAP3K7, CDR2L, DPY30, MSMO1, SYS1, ORMDL1, CLIP1, SKIDA1, ASAP1, PTPN4, GLI2, IQSEC2, FNDC3A, FOXO4, NAP1L5, PPP6C, KAT6A, ZDHHC7, TGFB2, NIPAL4, TTC28, WNK3, TNRC6B, EMC7, MIDN, TMCC1, AXL, CDK6, CSRNP2, THBS1, STK35, DYNLL2, SUZ12, ESRRG, HS6ST3, CTTNBP2NL, ATL2, PPP1R9A, RAB8B, CELF1, CDC42BPA, SLC9A2, ST3GAL5, BACH1, CADM3, FBXO32, HIPK2, TAF4, SHCBP1, STRIP2, SRPK2, ETV5, SAMD4A, VPS54, GULP1, CHST15, TNFRSF12A, SLMAP, NIN, FBXO34, TET2, SLC2A4, TECPR1, PRKAA1, MIER1, SIRT6, BLCAP, RBM27, TPD52, NOTCH1, IDH1, FOS, REEP1, TMEM127, GSKIP, HELZ, COL4A1, MAP2K3, SLC29A2, CD84, MAP3K1, MEX3A, CLK3, BRWD3, EEIG1, CACUL1, RNF38, PCDH19, SERINC3, MORN4, EBF3, KLHL15, RAPGEF2, ZEB1, EYA1, CAMK4, ATP11B, NF1, SLC16A7, NUTF2, PDXDC1, ZCCHC2, SEMA4B, FMR1, PHF12, COX7A2L, PIK3R3, RAD17, TENM1, RASA2, ATAD2B, SAMD12, A1BG, EFNB2, ZFHX3, NAA30, DDX6, SLC6A11, CDC23, SLC25A36, CEP85L, TEF, EIF4G2, IGF1R, DDIT4, WBP1L, CTDSPL2, SSRP1, ASXL2, FEM1C, AMMECR1, LONRF1, DOCK4, BTAF1, SLC2A13, TNIP1, PFKFB4, EPC2, VCPIP1, SS18L2, BLTP1, ZFP36L1, HMBOX1, HSPA12A, AEBP2, SNX27, ST3GAL2, SESN3, HAS2, ENPP5, PHF14, RAB11FIP5, DIP2C, PSD3, PSPH, WEE1, E2F3, MPRIP, ZNF385A, GRIK2, CRLF3, NCKIPSD, PTPN3, PPP1R13B, WHAMM, EPS15, BICD2, SCAPER, PIK3C2A, ATP11A, MAP3K3, ANO6, KIF3A, PDE4B, IRF1, CREBL2, RTF1, RNF167, ZBTB44, GHITM, PURA, MLLT10, TADA1, NCOA3, MRC2, STK24, SMAD7, ATP7A, TMOD1, FZD3, FBN2, YWHAG, DDX3Y, MXD1, SKI, TM9SF3, CASP7, LRRC4, UBE2E3, SDHD, EIF4B, HNRNPU, NLK, DENR, C6orf62, UEVLD, KIAA1549, PCF11, CNOT6, SLC1A1, GALNT12, LRFN5, EEA1, NAA15, IMPA2, CAMSAP2, FMNL3, LCOR, MAPRE1, PLA2R1, SOX6, DVL1, ZBTB33, RNF180, TMED7, TEX261, RIMBP2, TNFAIP3, PHIP, TAOK1, LRCH2, WNT10A, ZFYVE26, IKZF4, LRCH1, ZDHHC1, NAA50, SIM2, SACS, USP24, KLF10, TOP1, GLCCI1, USP6NL, ATXN1, ZNF521, FOXP1, STX17, TXLNG, TMEM170A, LLGL1, ELAVL2, VPS37B, OSBPL8, FBXO28, SMOC2, SLC25A3, KAZN, EIF4ENIF1, ZNF281, GABBR2, PRKX, RAPH1, MEF2C, KLHL17, RCHY1, KDM2A, BRWD1, BRD10, RGMB, BCL7A, G3BP2, PDE4A, CERK, ROCK1, FZD5, AKAP12, ACADSB, PHF20, CPSF2, CASD1, PDE7A, DNAL1, ST6GALNAC6, PRICKLE2, BCL11B, FRS2, MAT2A, PCDH18, OSM, CSPP1, CCDC126, HLF, ATXN7L3, BNC2, CDK16, TCF24, CCNYL1, ZBTB34, RNF43, LEMD3, BAMBI, TRRAP, NPLOC4, SCN8A, ANXA7, INO80D, SULF1, PAIP1, AFF3, PKD1, ANKIB1, PRKAR2A, ENC1, REST, RAB18, CAND1, CPEB3, FAM168A, IL6ST, SRSF4, HBP1, DNAJC5, AGFG2, MFHAS1, SLC12A5, SETD7, TRIP11, NHLRC3, TSPAN14, RBBP5, VGLL4, STXBP5, PAQR9, RASA1, HAS3, SCHIP1, RUFY2, UBN2, KIF16B, TRAM2, TMPO, CANX, CD69, ZDHHC8, SLC16A9, FAT4, MINPP1, KDM6A, GOT2, AP1S2, ZBTB43, PCDH7, TRIM71, PLSCR4, BMPR1A, TIA1, MEMO1, RSBN1L, LDLRAP1, SFXN5, KLF11, DHX40, CKB, UBE2F, SPOCK1, ANKRD50, DNAJB5, HADHB, PLCXD3
Column: Table1.xlsx-lncRNA-miRNA-mRNA-node2

Paper: PMC11903756 (part 5 of 5)
